Paper: PMC9094461
Gene lists read by software from the paper's tables and supplementary files (Rummagene). Names were converted to human gene symbols, whatever the organism studied; row order is not kept.

Column: FSN3-10-1494.nxml--Gene_symbol
Caption: of Mongolian sheep. For this purpose, we selected the significant enrichment (adj p ≤ .0**6**)  DEGs associated with metabolism and development in biological process by GO analysisPGK1TPI1GKPLIN1DGAT2ACSL3ACSF3PGC−1αGLUT4SOCS3GOT1GSTA1GADL1CYP1A1SDSSYNJ2AKR1B1HK2DHDHPKMAFG1LMRPS36CYP2D6LDLRGPCPD1FGFR3GDF11ND2Wnt11CAMK2A
Genes (28): ACSF3, ACSL3, AFG1L, AKR1B1, CAMK2A, CYP1A1, CYP2D6, DGAT2, DHDH, FGFR3, GADL1, GDF11, GK, GOT1, GPCPD1, GSTA1, HK2, KGD4, LDLR, MT-ND2, PGK1, PKM, PLIN1, SDS, SLC2A4, SOCS3, SYNJ2, TPI1

Column: FSN3-10-1494-s004.xlsx-S2-Gene_name
Caption: there were 621 DEGs in the LT muscle of T group (Figure 1, Table **S2**)  Table S2  Click here for additional data file
Genes (414): ABHD2, ABRA, ABTB2, ACSF3, ACSL3, ACTG2, ACVR1C, ADAMTS1, ADAMTS4, ADAMTSL5, ADGRB1, ADORA2B, ADRA2B, AFG1L, AKAP4, AKR1B1, ALDH1A2, AMOTL1, ANKRD2, ANKRD23, ANKRD37, APOLD1, ARMC2, ARMC6, ARMCX5, ASF1B, ASIP, ATCAY, ATF3, ATG10, B3GNT3, BACH2, BICDL1, BRICD5, BSG, BTAF1, BTG2, BTNL9, C1QTNF1, C2CD4B, C8G, CA12, CA14, CA4, CACNA2D3, CADPS, CAMK2A, CARNMT1, CASQ1, CBX4, CCDC190, CCDC40, CCDC85A, CCDC85C, CCL16, CCL24, CCL5, CCNB1, CCR4, CCR9, CD200, CD248, CD6, CD83, CDC42EP2, CDCA7, CDHR3, CDNF, CEP83, CFAP298, CFAP52, CFHR5, CHI3L1, CILP, CLIC3, CLIC5, CNTN2, CNTRL, COL12A1, COL14A1, COL16A1, COL1A2, COL5A3, COL6A3, COL8A1, COMTD1, CRYAB, CSF3R, CSGALNACT1, CSTL1, CTDSPL, CTF1, CXCL10, CXCL13, CXCR1, CXCR2, CYP1A1, CYP2D6, DENND3, DESI1, DGAT2, DHDH, DHRS7B, DHX32, DIO2, DKK2, DNAH14, DTL, DUSP2, DUSP5, DYNC1I1, DYNLRB2, DYRK3, DZANK1, EDA2R, EEF1A1, EGR2, EHD3, EIF4EBP1, EMILIN2, EMILIN3, ENOX2, ENTPD2, EPHX2, EPPK1, ESRRB, ESRRG, EVI2A, FAM180A, FAM217A, FAM219A, FBXO30, FDXACB1, FGFR3, FHOD3, FKBP10, FMO1, FMO2, FNDC1, FNDC10, FOLR3, FOS, FOSB, FPGT, FRZB, FSTL4, FZD10, FZD7, GADD45A, GADL1, GARIN5A, GCSH, GDF11, GDNF, GK, GOT1, GPCPD1, GPD2, GPR183, GPT, GRAMD2A, GRIN1, GRM4, GSTA1, HACD1, HACL2, HAS1, HDHD3, HES2, HIF3A, HIGD1A, HK2, HLX, HPDL, HSD17B7, HSPB7, HTATIP2, IDH3A, IGFALS, IGFN1, IGSF6, IL12RB2, IL15RA, IL34, IMMT, INHBB, INKA1, IP6K1, IRF7, ITIH4, JUNB, KBTBD13, KCNC1, KCNE4, KCNJ12, KCNJ4, KCNQ5, KGD4, KLF14, KLHL3, KLHL34, KRT10, KRT8, LDB3, LDLR, LIMK1, LMCD1, LOXL1, LOXL2, LPIN1, LRP8, LRRC15, LRRC27, LRRN4CL, LUM, LYRM7, MAEL, MAP2K6, MAP3K9, MAX, MCF2L, MED4, MEFV, METTL21C, MFAP5, MINAR2, MLXIPL, MPLKIP, MRLN, MRPL36, MRPL47, MS4A8, MT-ND2, MTFP1, MX2, MYH2, MYH7B, MYOM3, NAV2, NDRG4, NEK3, NFXL1, NHERF2, NMRK2, NOS3, NOTCH4, NPR3, NR4A1, NR4A2, NR4A3, NT5DC3, NTMT2, NTSR2, NXPE4, ODAD1, OLFM1, OLR1, OPRD1, OSGIN1, OSM, OTOG, OTUD1, PACRG, PAQR4, PAQR7, PASK, PDPN, PDSS1, PDZD2, PELI3, PER2, PGK1, PHTF1, PIGY, PIK3CD, PKM, PKMYT1, PLAUR, PLEKHG6, PLIN1, PLK3, PM20D2, POLM, PPARGC1A, PPIF, PPM1K, PPP1R3B, PPP1R3D, PRLH, PRR29, PRRX1, PRSS33, PTGES, PTGS2, PTPN7, PTPRU, PTTG1, PTX3, PVR, PXYLP1, QTGAL, RAB15, RAB3A, RACGAP1, RASGEF1B, RBFOX3, RBM38, RBP1, RCAN1, RELL2, RGS1, RGS16, RIMBP2, RIMS2, RNASEL, RND1, ROCK2, RPS29, RTN4IP1, S100A9, SACK1A, SCN3B, SDS, SERPINE1, SEZ6L2, SFRP4, SH3BGRL, SH3RF1, SHF, SIM1, SLC16A3, SLC19A2, SLC1A5, SLC2A10, SLC2A11, SLC2A4, SLC35F2, SLC43A1, SLC60A1, SLC6A17, SLC7A8, SLIT3, SMAGP, SNAI3, SNRPN, SOCS3, SOX13, SOX18, SPACA6, SPECC1, SPIDR, SPP1, SPSB2, SRPK3, SRXN1, SSC5D, STAT5A, STEAP3, STX1B, STYXL1, SYNJ2, SYT5, TBC1D2, TCF15, TET1, TG, TGFB2, THBS1, THBS3, TIMP4, TIPARP, TMEM108, TMEM182, TMEM187, TMEM266, TMEM44, TMT1B, TMTC1, TNC, TNFAIP3, TNFAIP8, TNFRSF25, TNFSF18, TNS3, TNXB, TP53INP2, TPGS1, TPI1, TPT1, TRIM72, TRO, TSSK6, TTC39C, TTK, TUBA4A, TUBB6, UNKL, UQCC5, VCAN, VEGFA, VSTM2L, VWA3B, WBP1, WNT11, ZBED5, ZBTB46, ZBTB6, ZMAT4, ZNF385B, ZNF385D, ZNF514, ZNF672, ZNF683, ZNF768
